Paper: PMC8326231
Gene lists read by software from the paper's tables and supplementary files (Rummagene). Names were converted to human gene symbols, whatever the organism studied; row order is not kept.

Column: mmc2.xlsx-Sheet1-Supplemental_Table_1_Genes_in_the_Cell_Death_of_Brain_Cells_pathway_that_are_uniquely_dysregulated_in_the_GRMREmx1-cre_hippocampus
Caption: Multimedia component 2
Genes (57): ADORA2A, AKT1, ATF2, ATP13A2, ATP2C1, BBC3, BCL2, CAMK2A, CCL4, CDK5, CDKN1B, CFLAR, CREBBP, DNM1L, EP300, ETS2, FCGR1A, FER, FLT1, GAL, GHRL, GRK2, HDAC1, HK2, IGF1R, IL1B, KCNK9, MAOA, MAP3K11, MAPK14, MAPK7, NAIP, NFATC4, NFKBIA, NMNAT2, NRP1, PAK3, PEA15, PLAT, PPP1R9B, PRNP, RPS3, RTN4R, SLC1A1, SLC1A2, SNCAIP, SRC, SRR, TCP1, TGM1, TLR9, TNFRSF10A, TP73, TRPM4, VAPA, XRCC2, ZNRF1
